Paper: PMC7098537
Gene lists read by software from the paper's tables and supplementary files (Rummagene). Names were converted to human gene symbols, whatever the organism studied; row order is not kept.

Column: Data_Sheet_1.xlsx-S3-GeneName
Caption: and tumor necrosis factor α (TNF-α) in the amniotic fluid (all P < 0.05, **Table S1**)  Click here for additional data file
Genes (123): GPX2 ITIH4 FABP6 IDO1 CXCL2 EVI2B CD48 IL10RA DIO1 LYZ NCF2 LAIR1 SLC2A6 IL1R2 THEMIS2 SLPI S100A12 AMBN PDCD1LG2 LAPTM5 ITGB7 CEBPD CD3E BANK1 SIRPB2 WAS CX3CR1 FAM111A POU2AF1 FGD2 CNR2 CD72 NCKAP1L CSF1R ADGRE1 SELL GPR84 RETN CCR2 OLFM4 C1QB SRGN NFAM1 TYROBP C4A PSTPIP1 CYBB ADGRG3 GPSM3 GPR171 EDDM3B NEK5 TIPE2 ACP5 TIMD4 PLCB2 CCL17 DMBT1 LAMP3 SFTPD FCER2 SLAMF8 HAL NCF4 ADGRG2 C1RL BTK ITGB2 ISG20 CD74 CCL20 CCL19 C5AR1 ADA2 TLR2 CD4 CD209 IL1A GMFG ACOD1 C2 CD300C MS4A12 UCP2 DOK3 CORO1A ADORA3 CSF3R PIGR MYO1F C3 FCRL3 C5 GPR31 MS4A8 LBP DOCK2 CD37 FOLR1 VAV1 SERPINB10 SEMA4A C1QC C1QA AQP6 SMPDL3B GIMAP8 SPI1 ARHGAP4 LCP1 GP2 PLA2G2D CD1E NFE2 CD14 DNASE1L3 LY9 NCF1 MYO1G GIMAP4 VNN2 PLAC8 CCL5
